Gene lists read by software from the paper's tables and supplementary files (Rummagene). Names were converted to human gene symbols, whatever the organism studied; row order is not kept.

Genes (5): CCR1 CCR6 CCR9 CXCR1 CXCR4
Column: IJBMS-19-125.nxml--Gene
Caption: β-actin was used to normalize target gene expression. The primer sequences are presented in **Table 1**  Description of the designed primersβ-actinAntisenseCCR1CCR6CCR9CXCR1CXCR4

Paper: PMC4818359
